Paper: PMC9148287
Source: Rummagene, which extracts columns of genes from supplementary tables. Genes are given as human symbols even where the study used another organism, and not in the table's order.

Column: 12035_2022_2808_MOESM1_ESM.docx-5-Gene
Caption: used in this study. Different cell lines were cultured in specific medium (Supplementary Table **S8**)  Supplementary file1 (DOCX 1480 KB)
Genes (32): BMP7 CALD1 CAMK2N1 CAV2 CDH1 CDH2 COL1A2 COL3A1 COL5A2 CTNNB1 DSC2 DSP EGFR ERBB3 ESR1 F11R FGFBP1 FN1 FOXC2 FZD7 GNG11 GSC GSK3B IGFBP4 IL1RN ILK ITGA5 KRT14 KRT19 KRT7 MMP2 MMP3

Column: 12035_2022_2808_MOESM1_ESM.docx-6-MMP9
Caption: used in this study. Different cell lines were cultured in specific medium (Supplementary Table **S8**)  Supplementary file1 (DOCX 1480 KB)
Genes (27): GEMIN2 MST1R NODAL NOTCH1 NUDT13 OCLN PDGFRB PLEK2 PTK2 SERPINE1 SNAI1 SNAI2 SNAI3 SPARC SPP1 STEAP1 TFPI2 TGFB2 TGFB3 TMEFF1 TMEM132A TSPAN13 TWIST1 VCAN VIM WNT5A ZEB2

Column: 12035_2022_2808_MOESM1_ESM.docx-7-Gene
Caption: used in this study. Different cell lines were cultured in specific medium (Supplementary Table **S8**)  Supplementary file1 (DOCX 1480 KB)
Genes (28): BMP2 CAMK2N1 COL1A2 COL3A1 DSP EGFR ERBB3 ESR1 FGFBP1 FN1 FOXC2 FZD7 GNG11 GSK3B IGFBP4 IL1RN ITGA5 ITGB1 JAG1 KRT14 KRT19 KRT7 MMP3 PLEK2 RGS2 SNAI1 SNAI2 SNAI3

Column: 12035_2022_2808_MOESM1_ESM.docx-8-MAP1B
Caption: used in this study. Different cell lines were cultured in specific medium (Supplementary Table **S8**)  Supplementary file1 (DOCX 1480 KB)
Genes (34): AKT1 CALD1 CDH1 CDH2 COL1A2 COL3A1 COL5A2 CTNNB1 DSC2 ERBB3 F11R FZD7 GEMIN2 GSK3B IL1RN ILK ITGA5 ITGAV ITGB1 MST1R NOTCH1 NUDT13 PDGFRB PTK2 SERPINE1 SNAI3 TCF4 TGFB2 TWIST1 VPS13A WNT5A WNT5B ZEB1 ZEB2

Column: 12035_2022_2808_MOESM1_ESM.docx-9-KRT19
Caption: used in this study. Different cell lines were cultured in specific medium (Supplementary Table **S8**)  Supplementary file1 (DOCX 1480 KB)
Genes (23): MAP1B MSN MST1R NOTCH1 NUDT13 OCLN PTK2 RAC1 SMAD2 SPARC STAT3 TCF3 TCF4 TGFB1 TGFB2 TGFB3 TMEFF1 TWIST1 VIM VPS13A WNT5A WNT5B ZEB2
